Paper: PMC10801083
Source: Rummagene, which extracts columns of genes from supplementary tables. Genes are given as human symbols even where the study used another organism, and not in the table's order.

Column: fphys-14-1305168.nxml-TABLE_1-Gene
Genes (8): SPINT4 TUBB3 SPARC KCNMB1 UBB SERPINB5 CYGB SCD

Column: Table2.XLSX-D1_Semen_vs_Sham-Regulator
Genes (58): COX10 EGF PCBD1 TEC CYTL1 S100A10 HNF4A SALL4 FOXM1 HDAC6 NEUROG3 HIF1A ASPM UCN3 STAT3 SMARCA4 YARS2 PLGRKT DLK2 ADH5 JAG1 FGF2 RC3H2 ESR1 DLL1 MFNG STAT6 IL17A CSF2 E2F1 ARF1 TNF SPDEF IL13 SOX9 WNT3A VEGFA FGFR2 JUN LAMA4 PLG RRAS2 ZEB1 MMUT SERPINB2 TAL1 MUC1 UHRF1 MMP1 AGT MAOA FHL1 FKBP10 TEAD4 SERPINB6 PTPN9 CYP2B6 SOX11

Column: Table2.XLSX-D30_Control_vs_Sham-Regulator
Genes (37): RARRES2 HTR4 IRF6 NCOR1 ADRB2 SCNN1A CPAP STYX RAB1A RANBP9 IL3RA C1QL4 PTGES3 GRP JPH4 ZFHX3 MED12 SIAH2 IL10RB CHAD CLCN3 NSF DMAP1 LTB S1PR2 CAMK1 ADAMTS1 TRIM32 TRIB1 SPRED2 KIDINS220 TRPV1 AR SIM1 EN1 CHUK CXCR5

Column: Table2.XLSX-D30_Semen_vs_Sham-Regulator
Genes (220): SOX11 APOC1 AGT SOX7 TMEM201 DACH1 TNF CMA1 CEBPB TGFB2 PTP4A2 TJP2 NR0B2 LIN28A ABL1 RLN1 CXCL5 NPM1 USP15 TCOF1 NPAS1 RUNX3 MMP9 CCDC6 IL4 EDN1 CYTH2 CASR CR1L ACP5 CST1 IL11RA KCTD10 ARHGAP31 FAS FBXW11 IGF1R COP1 SMAD3 ADAM17 SDCBP RNF4 SKIL CST2 ADRB1 SEC13 NSD1 NFE2L2 PTH SP1 CD44 SMAD7 IL17F KLKB1 IGF1 CACYBP TLN1 ISL1 ABCC4 ARF1 RANBP1 F3 GPER1 ETV4 FBN1 EIF3E VAV3 IL27 TIMP3 ZUP1 CCN2 GFI1B NEDD4L IL6R PRRX1 SLC15A4 ITGB6 ADAM28 UBA3 COPA PTEN JDP2 NECTIN2 CST4 PIK3CD FERMT2 TCF7L2 CREG1 ELMOD1 MYCN ERBIN TGFA S100A8 MARCHF2 CSNK2A2 SETD2 CDK7 COMMD1 IL5RA CDC37 USP5 DIAPH1 NKX2-1 PIAS4 TGFB3 SCGB3A2 BBS2 CCK CCR2 STEAP3 TGFBR3 RANBP9 AGO2 MTOR TRIM25 HDGF SUFU GATA3 CREBZF NR0B1 NEUROG1 TNIK KRAS ZNF703 MAP4K4 SIRT6 ADCYAP1 CDK19 ITGAV HCAR1 DAB2IP HNF4A ADAMTS5 CALB1 STAT6 EDN3 MAOA F2 CSNK2B SMARCA4 CDK9 GRIN3A GNRH1 TAF1 DCN SOX10 CAND1 CXXC4 HOXB13 SCUBE3 PTCH1 KDM8 SLIT2 GSN FOS GSTO1 TERF2IP TGFBR2 AR YAP1 IFNL1 GATA6 GATA4 TNKS2 BMP3 LTBR TGFB1I1 ARFGEF2 GFPT1 ACTN2 HSP90AB1 SLIRP RNF6 EP300 TCF20 VEGFA GRK3 JAK1 SELENOS SIN3A PML JAG1 SMAD2 CAV1 WNT3A HMG20A CDK6 USP20 GDF2 RUNX2 PGR XDH SRA1 RCHY1 MSI2 CYP1A2 SULT1E1 MRTFA ARCN1 ACOX1 RNF146 ATF4 UCHL1 LY6K ELL2 MAPK9 RUNX1 CHUK MDM2 EIF5A2 ILF3 NCOR1 CYP1A1 BLNK IL3 PSMB8 EXOC5 MACROH2A1 NUPR1 ELMOD2

Column: Table2.XLSX-D90_Control_vs_Sham-Regulator
Genes (49): SKAP2 HOXA3 MPRIP CYTH2 APLP1 USP11 IL17RB STAT6 ITGA2B IFNGR1 METTL3 PTPN13 PIBF1 FLNA ATG16L1 SET SIRT1 LGR4 SLC34A1 RELA PFKFB3 MARCKSL1 ORMDL3 GLI1 L1CAM AGTRAP SIGLEC7 ZNF366 PANX1 C1QTNF1 OLR1 AEBP1 HNF4A OTUD1 TP53 EHMT2 ZAP70 GSN NFE2L2 DHX58 THBS2 TEAD4 PTPRH LGMN CREB1 PTGS1 IKBIP JDP2 ICOS

Column: Table2.XLSX-D90_Semen_vs_Sham-Regulator
Genes (103): NPPB MFSD2A CTNNB1 MAP2K5 CH25H SULT1E1 RND1 QKI RAC3 ELOVL3 INSIG2 NRIP1 GSN GSTA4 PROM1 HMG20A FKBP4 HMGA2 KDM8 SIRT2 NAB2 PIK3CG TP53 MAF RPTOR TRIP12 PLXNB1 MAPK7 MBOAT7 GNL3 CYP51A1 CACNG2 TSHB TNK2 LMNB1 INSR PTPRQ IFNAR1 GRK5 TPTE2 TMF1 USP12 NAALADL2 PPP1R9B IFNB1 PIK3C2A THEM6 SREBF1 MBTPS1 SORL1 IL6 HRAS HOXA10 EGR2 PGK1 IFT88 NAB1 SREBF2 PIN1 SLC39A14 ACSS2 GUCY2D MRTFB ADAM12 ATM SCD AR PPARGC1B CYP46A1 TARDBP SLC36A4 SLC36A1 YAP1 POR PRDX1 INSIG1 MARCHF7 FERMT2 FIG4 PPDPF WT1 CTSG NFIL3 ESRRA BRAT1 ATP7B CSF1 TGFB1I1 SH3TC2 ACTN2 RPE65 RYR2 SCAP OGA CTNNBIP1 KIF3A OPN3 WDR20 CHD4 ESR2 SNX9 PEX5L NCOA3
